Source: Rummagene, which extracts columns of genes from supplementary tables. Genes are given as human symbols even where the study used another organism, and not in the table's order.

Genes (16): LIF, CSF1R, IL1RAP, IL15, HGF, IGF1R, IL6R, ERBB3, RIPK1, IL2, CXCL12, CXCR4, CXCR2, CTLA4, VEGFA, IL6
Column: cells-11-02952.nxml--Target

Paper: PMC9563251
